Paper: PMC7339813 (part 2 of 2)
Source: Rummagene, which extracts columns of genes from supplementary tables. Genes are given as human symbols even where the study used another organism, and not in the table's order.

Column: Supplementary_Data2.docx-37-PRRX1
Caption: 2,825 DEGs and upregulated 1,330 DEGs compared to the NC group (Fig. 2B and **Table SI**)  Supporting Data
Genes (41): CPT1B, BRINP3, DAB1, CCN5, ANKRD35, SAMD10, ZNF469, IL31RA, RGS14, GPC4, CDA, MEDAG, PPP1R14A, TRIM22, ESPL1, PKMYT1, ITPKB, VWF, S100A3, ZNF396, TMEM121, GLI1, SEC16B, PEAR1, GCK, RAB40A, KCND2, ARHGEF4, NOTUM, SULF2, PDCD1LG2, IQGAP2, SNCG, HNMT, HSD17B14, TMEM176A, MED12L, RAB3IL1, TMEM92, COXFA4L2, PLEK2

Column: Supplementary_Data2.docx-38-CSDC2
Caption: 2,825 DEGs and upregulated 1,330 DEGs compared to the NC group (Fig. 2B and **Table SI**)  Supporting Data
Genes (41): SH2D5, VAMP8, CDC45, CENPW, HSF2BP, RGS4, OPCML, XAF1, EPSTI1, TICAM2, AIFM3, GALNT5, NAALADL1, QPRT, LRFN4, MDH1B, SLC2A9, N4BP3, ESPNL, MUC1, CDC25C, P2RX6, EPS8L2, C7, IP6K3, CTSS, DNAJC22, ADRA1D, DBNDD1, SIGLEC15, PCSK9, ALPK2, MYO15B, ADA2, CLDN1, LRRN4CL, GIPC3, SPATA18, KIF4A, IQGAP3, SCN7A

Column: Supplementary_Data2.docx-39-MSANTD3-TMEF
Caption: 2,825 DEGs and upregulated 1,330 DEGs compared to the NC group (Fig. 2B and **Table SI**)  Supporting Data
Genes (42): RRAD, CACNA1D, GRIN3B, PIANP, KCNJ15, BANK1, PKD1L2, SYT7, VSTM5, ANKRD45, NOG, KCTD15, TMCO4, FRMPD3, ROBO3, LOXL4, HCST, TOX, FGF10, SKA1, JPH2, TEK, MYOZ3, ITGB1BP2, NEXN, FIBIN, CBS, MBP, TGFB3, CDCA8, HMMR, APOL3, C6orf132, HSPB7, NFATC1, SLC49A3, TTK, ERG, PYCARD, RRM2, ESRRG, TMEM200B

Column: Supplementary_Data2.docx-40-SASS6
Caption: 2,825 DEGs and upregulated 1,330 DEGs compared to the NC group (Fig. 2B and **Table SI**)  Supporting Data
Genes (39): NPR3, PALD1, HSBP1L1, RASSF2, MOCOS, CLIC3, RIN3, SKA3, ASB5, SMOC1, TFR2, ANKRD65, ICAM5, TNXB, TPD52L1, POSTN, ENO3, RENBP, BST2, ADGRL1, ACY1, ZP3, TNNC2, FMO4, ARHGDIB, ACP5, PRR5, ANGPT1, GPSM3, ST8SIA1, FAM111B, CCDC74B, AKAP6, FAM86B1, GALNT16, APOC1, DLG2, MVB12A, CYB561

Column: Supplementary_Data2.docx-41-DIO2
Caption: 2,825 DEGs and upregulated 1,330 DEGs compared to the NC group (Fig. 2B and **Table SI**)  Supporting Data
Genes (42): LOXL3, RAD51AP1, ATP8B3, TMEM119, MYO15A, SULF1, ADAMTS4, AURKA, TRPV4, RMI2, GIMAP2, ZNF630, ABCB4, MND1, MAP2K6, ANK1, HAAO, NEK11, ATP8B4, DCHS1, EEF1AKMT3, RHOD, MAPK13, DEPDC1, CCL2, FGF18, SHCBP1, PDLIM2, FAAP24, RAB33A, CD36, A2M, PTGDR2, TMEM130, PTPRQ, CERS4, PHETA2, CPA6, ACOT11, TIPE1, PARP3, COL6A6

Column: Supplementary_Data2.docx-42-DDB2
Caption: 2,825 DEGs and upregulated 1,330 DEGs compared to the NC group (Fig. 2B and **Table SI**)  Supporting Data
Genes (39): POLQ, PALM, DEF6, ASPM, CARD10, GLT8D2, MKX, FST, PPP1R1C, CYGB, IL4I1, FSBP, KLHL41, IGSF10, B3GNT8, CBLN3, SLC11A1, ZDHHC15, RGMA, REM2, IL18R1, HUNK, GPX7, INSYN2A, GBGT1, NUPR1, TYMP, AGT, SLITRK1, CNN1, MUSK, PDPN, EFS, C4A, CDCP1, MNS1, PTGER1, KIAA1755, B3GALT4

Column: Supplementary_Data2.docx-43-UBA7
Caption: 2,825 DEGs and upregulated 1,330 DEGs compared to the NC group (Fig. 2B and **Table SI**)  Supporting Data
Genes (39): PSG1, OAS2, LRRC17, MYEOV, PHYHD1, POPDC2, ANK2, PIMREG, TSKU, ZNF532, DIAPH3, MCM10, HPN, CFD, CNIH3, C8orf34, THBS4, GIPR, EMILIN1, CCNB1, FHIT, HES4, PGGHG, SYT12, CD83, BAIAP2L2, PER3, ATP6V1G2, CLIC2, ECHDC2, DPP4, CALHM2, PAPPA2, EFHC2, FLT3LG, ALDH1B1, CFAP46, KCNK15, F12

Column: Supplementary_Data2.docx-44-RIBC2
Caption: 2,825 DEGs and upregulated 1,330 DEGs compared to the NC group (Fig. 2B and **Table SI**)  Supporting Data
Genes (40): LRRC25, PDE1C, SARDH, CKAP2L, TBKBP1, FOXD1, S1PR2, MBNL3, ESCO2, NDUFC2-KCTD14, SGCG, SEMA6B, FAM133A, KLF11, ZGLP1, TRPV2, CUBN, KCNA3, APOBEC3C, THBS2, SLC16A14, BLM, PDE4A, DMKN, SHC2, KCNS1, COL8A2, LRRC34, ZNF571, SGO1, CACNA1H, SYNC, NPM2, CYS1, SEPTIN5, PCSK4, SHANK2, CPNE5, ASS1, MMP1

Column: Supplementary_Data2.docx-45-PRR11
Caption: 2,825 DEGs and upregulated 1,330 DEGs compared to the NC group (Fig. 2B and **Table SI**)  Supporting Data
Genes (45): FAIM2, PCLAF, APOD, RIMS2, ARHGEF35, CCBE1, ANXA9, SYNPO2, PDE9A, KCNK6, SPEG, CXCL12, CCDC170, HYDIN, ANG, IKBKE, HACD4, SSH3, OCIAD2, CCDC8, ECH1, PRC1, DOCK2, SAMD12, PKN3, POU6F1, ARRB1, CCDC158, TOP2A, PPARGC1B, PKP3, TGFB1I1, SH2D4A, C1orf54, ANXA3, CENPF, CDCA3, ZWINT, USP18, ADAMTSL1, SEC14L5, XPNPEP2, SERPINH1, SH3BP1, RASSF9

Column: Supplementary_Data2.docx-46-PRR19
Caption: 2,825 DEGs and upregulated 1,330 DEGs compared to the NC group (Fig. 2B and **Table SI**)  Supporting Data
Genes (45): MANSC1, TNNT1, SEMA3B, RAD51D, KLHL38, ALPL, P2RY6, PLCXD3, KRT7, TLL1, C1QTNF2, KIF2C, ISLR, SEMA3D, GLYCTK, ZBTB12, HBD, INPP4B, CC2D2A, SLC43A3, RAC2, TSPAN10, MN1, EGFL6, PRRX2, ETV2, RGS19, PHACTR1, SPAG5, MFAP4, TNS3, COL1A1, PLD6, PRKG2, TLE2, LAMP5, ODAD3, ASB2, ICAM1, PKIG, MCPH1, FBXO6, TTC39A, KCNJ5, EXTL1

Column: Supplementary_Data2.docx-47-PRDM1
Caption: 2,825 DEGs and upregulated 1,330 DEGs compared to the NC group (Fig. 2B and **Table SI**)  Supporting Data
Genes (42): MASP1, SPTBN4, CDK18, FGF14, CIART, CIDEB, CRPPA, KCTD14, JHY, KAZALD1, PLK1, ADPRH, MCM5, SULT1C2, GPR85, MAMSTR, MPP2, IQSEC3, FBLN1, UBXN8, RAD51, CNN2, CMKLR2, MMP23B, COL13A1, PPL, HPCA, SHISAL1, TRIP13, KIF15, ASPRV1, ADGRD1, LENG9, HMGA2, SVEP1, MSI2, EDN1, KIAA1614, TFEB, DLL1, FUOM, DRP2

Column: Supplementary_Data2.docx-48-RP11-522I20_3
Caption: 2,825 DEGs and upregulated 1,330 DEGs compared to the NC group (Fig. 2B and **Table SI**)  Supporting Data
Genes (43): COMTD1, IGF2BP3, EXD2, GPX8, OAS3, ACP3, IGFBP5, PIK3IP1, C2, CEP55, GRIK5, KNDC1, CFI, IFIH1, MALL, FSD1, PODN, RGS9, ZNF467, CCDC74A, ALKBH4, DNAJC17, STAT5A, TPX2, AMPD3, CADPS, MZT2A, SLITRK5, C1orf167, ETNK2, ZNF618, ANLN, FRMD4A, LPIN3, ARHGEF40, TRIM7, PATJ, CHN1, PACSIN3, EDA2R, ZHX2, FANCD2, OBSCN

Column: Supplementary_Data2.docx-49-ADRA1B
Caption: 2,825 DEGs and upregulated 1,330 DEGs compared to the NC group (Fig. 2B and **Table SI**)  Supporting Data
Genes (39): TNS2, BAIAP2L1, NGEF, COL5A1, PPM1N, TRIM46, CDC42EP3, RFX8, FBXO43, SH3RF2, NYAP1, SERPINF1, NIPAL2, KIFC3, KRTAP2-3, PDE1A, CNTN1, TGM2, PLPPR3, DOK4, ENTPD1, INHBE, BMPER, CARD6, TNFSF10, CHST3, DNAJC12, MMP11, ACOT4, SH3TC1, ERAP2, RAB15, LTBP1, TSLIG3C, PPP1R13L, CCDC102B, TRIOBP, CHRD, KCNE1

Column: Supplementary_Data2.docx-50-DES
Caption: 2,825 DEGs and upregulated 1,330 DEGs compared to the NC group (Fig. 2B and **Table SI**)  Supporting Data
Genes (42): NUP210, KDELR3, TYMS, PRSS27, CDKL2, PRX, FSTL3, LTBP4, FRK, IL20RB, GSAP, ITPRIPL1, CSGALNACT1, PLXNB3, KIF24, ACTA2, C16orf86, CHRNB1, ACAN, DNAAF11, ADA, MLLT11, PLCL2, PIERCE2, RIMBP3, LTBP2, NEK10, CCDC80, PCDHB7, THSD4, LYNX1, RPH3AL, PDK2, NTN3, RTN4RL1, SCN4B, LRRC43, HRK, NAALADL2, KCNK2, GPR150, ABCA13

Column: Supplementary_Data2.docx-51-ZNF883
Caption: 2,825 DEGs and upregulated 1,330 DEGs compared to the NC group (Fig. 2B and **Table SI**)  Supporting Data
Genes (41): CARD16, PLPP3, INHA, BNC2, RAMP1, PITPNM3, NR2E3, GPR68, PSMB8, C1RL, PEX5L, F2RL1, ZNF219, NOTCH3, RNF207, METAP1D, NUAK1, HOXB8, EPHB6, COL14A1, MARCHF4, PPFIBP2, ZNF233, RIBC1, COL24A1, TENM4, BCAT1, TK1, ASB16, DUSP23, NTPCR, KIF23, OR2W3, FRAS1, PARP9, FMO3, PPP2R2C, SPATA17, SHROOM4, PPARGC1A, MICAL2

Column: Supplementary_Data2.docx-52-CSTA
Caption: 2,825 DEGs and upregulated 1,330 DEGs compared to the NC group (Fig. 2B and **Table SI**)  Supporting Data
Genes (41): MAST4, PLXNA4, CSPG4, PAPLN, HTRA3, A1BG, IFITM2, SNTB1, RASL10B, RNF112, CPED1, STEAP3, GADD45G, RARRES1, PODNL1, NCAPG, IL33, NES, DTNA, ISOC2, RARRES2, NEIL1, TMT1A, GRTP1, MLPH, IL27RA, OLFML3, RASGRF1, NTRK2, KCP, TBXA2R, ANO7, ZNF524, KDM4D, MCHR1, SSC5D, KCTD16, SRRM3, CYB5R2, CRYM, PLXNC1

Column: Supplementary_Data2.docx-53-CISH
Caption: 2,825 DEGs and upregulated 1,330 DEGs compared to the NC group (Fig. 2B and **Table SI**)  Supporting Data
Genes (41): ANKRD53, AEBP1, ACOT2, TMEM204, MPZ, TBX6, GMFG, C22orf15, SLC22A5, MMACHC, AKAP19, ORC1, RCOR2, XG, NMI, MXRA8, TCN2, COL5A3, LIPC, PLEKHG5, MROH6, COL16A1, CDC25A, BUB1, ZNF300, LRRC3, IFITM1, KRABD3, NME5, ZNF358, ANKRD34A, PDLIM4, CCK, IL17RE, CCDC149, GREM1, TACC3, THBS1, MRPL23, PPP1R3C, ADGRL4

Column: Supplementary_Data2.docx-54-AGMAT
Caption: 2,825 DEGs and upregulated 1,330 DEGs compared to the NC group (Fig. 2B and **Table SI**)  Supporting Data
Genes (43): SORBS3, CCDC9B, MTMR2, NKX3-2, MGST2, FAP, SPON2, ARHGAP11B, PLPP7, FRZB, ZNF573, KCNG2, BRCA1, PPFIA2, AKNA, ZNF169, CDC42EP1, TRIM59, CARD8, ST6GALNAC2, CDT1, RNASE4, DTX4, LOX, PROB1, DIRAS1, COL7A1, FBXO36, CIT, NAV3, DENND1B, RBKS, ARHGAP31, EXPH5, NPR1, GPR162, TMEM154, CHCHD10, ZNF689, KCNN4, ARHGAP22, POLR1H, SOD3

Column: Supplementary_Data2.docx-55-ARHGEF19
Caption: 2,825 DEGs and upregulated 1,330 DEGs compared to the NC group (Fig. 2B and **Table SI**)  Supporting Data
Genes (45): TMEM106A, PNMA2, ECHDC3, SLC39A8, GSTM5, SMPDL3A, EVA1C, OSCP1, SECTM1, HLA-DPB1, SHANK1, ALKBH8, ZNF296, MUC12, CLPP, ZFP37, RBM14, LY6G5C, CFAP54, PDE4C, INTU, TNFSF13, ENKD1, GRIN2D, ANK3, CAMK1G, CCDC51, FILIP1, THRB, SCRN2, CPEB1, MMP19, CKMT2, CHDH, JADE2, CD40, AK8, CPZ, LRRC49, BOC, INSC, SMAGP, SLITRK6, ABCC9, DNAH5

Column: Supplementary_Data2.docx-56-GINS2
Caption: 2,825 DEGs and upregulated 1,330 DEGs compared to the NC group (Fig. 2B and **Table SI**)  Supporting Data
Genes (42): TXNDC15, MYL9, SYT15, FGF13, ADGRG1, FAM167B, NXNL2, DEPP1, MELTF, NPTX1, KLF8, CDCA5, TMEM144, CLMP, SLC19A1, GGACT, BBOF1, TMEM35A, TSPAN32, CNTNAP1, TXNRD2, ADAMTSL3, MZT2B, RFNG, TAF7L, GINS3, GGT5, SACK1H, DNAH11, CFAP45, GALNT6, PAFAH1B3, ARRDC2, GHDC, EMB, MISO1, CREB3L4, COL11A1, AFG1L, FANCI, RGS5, CCDC191

Column: Supplementary_Data2.docx-57-FAIM
Caption: 2,825 DEGs and upregulated 1,330 DEGs compared to the NC group (Fig. 2B and **Table SI**)  Supporting Data
Genes (43): FMOD, HOPX, RGL2, CAMK1D, AS3MT, UNC13A, FAR2, JCHAIN, DPT, SNAP25, UBXN11, BIRC3, MX1, SYNE1, WWC1, LIN9, ST6GAL1, CCL28, MORN4, ADAMTS7, MGLL, NOX4, JAZF1, PSD4, S100A13, SLC39A4, MEX3A, TSPAN11, DNAAF19, AGPAT2, INKA1, TMEM117, SYNPO2L, WEE1, OIP5, PTGES, MOXD1, SPHK1, TRIM47, LIMD2, ROM1, ZNF32, HVCN1

Column: Supplementary_Data2.docx-58-DNPH1
Caption: 2,825 DEGs and upregulated 1,330 DEGs compared to the NC group (Fig. 2B and **Table SI**)  Supporting Data
Genes (39): SLIT3, SLC35F2, IFIT1, SHROOM1, GPC6, B4GALNT4, FERMT1, TSHZ2, SH3D19, KCNQ5, TMEM97, AOC3, TSC22D3, MVB12B, SSPN, EFCAB6, RNLS, CACNA1C, MON1A, ZBTB47, DUSP19, RGMB, KIF22, SMC2, SRC, SLC18B1, ZBED3, LUM, BAALC, TNS1, FOXM1, TNK1, LY6K, TGFBR3L, GTF3C6, DDR1, FBXO41, ADAT2, CLEC3B

Column: Supplementary_Data2.docx-59-ZBTB46
Caption: 2,825 DEGs and upregulated 1,330 DEGs compared to the NC group (Fig. 2B and **Table SI**)  Supporting Data
Genes (40): EYA1, C19orf44, SAPCD2, RAG1, CTSK, ZBTB7B, CCDC28B, MORN2, APCDD1, TICRR, ABHD16B, PRKCD, IRAK1BP1, MAPK11, PPIL1, PNPLA7, CLIC6, ODAD2, SNUPN, ZNF827, CAV1, NCR3LG1, NLGN3, CLMB, CASTOR1, ZNF182, SH3YL1, GJC2, HRCT1, GBP3, OPRL1, CELF2, MARK1, PLEKHA4, SLC16A5, SNCA, BIVM, CD82, TMUB1, SPON1

Column: Supplementary_Data2.docx-60-RBP5
Caption: 2,825 DEGs and upregulated 1,330 DEGs compared to the NC group (Fig. 2B and **Table SI**)  Supporting Data
Genes (41): SALL2, RASIP1, GBP1, KIF16B, SLC25A34, RPL39L, SLCO2A1, STIL, ACTRT3, FGF7, CGREF1, CPS1, CD4, TYRO3, CPXM2, JADE1, ADAMTS14, CC2D1A, PIGB, BDH2, SPMIP4, SPRED3, GSTO2, SVIL, SLC68A1, LCLAT1, FAM228A, ABI3BP, TNFRSF10A, DTL, CSMD2, GAREM2, SRPK3, SHANK3, GLI2, ACAT2, P4HA2, KLHL35, STX1B, ADORA2B, FAM110A

Column: Supplementary_Data2.docx-61-NTN1
Caption: 2,825 DEGs and upregulated 1,330 DEGs compared to the NC group (Fig. 2B and **Table SI**)  Supporting Data
Genes (45): PTPRU, SYCP2, AGBL5, TDRD3, SPACA9, EEF1AKMT2, GPR37, SGCE, PLIN4, SACK1D, GAS7, CYP3A5, SLC6A9, RTKN2, STARD10, PRKCH, KLHL4, RGS3, DNAI3, CPEB3, MC1R, MX2, PPP1R3G, CCNA2, THTPA, RHBDD3, SLC4A3, GDPD3, TCIM, SPRY1, RNASEL, ARID3A, CORIN, ADGRG6, FAS, SHC3, CHI3L1, NPM3, ATP9A, MSRB3, IL4R, APBA2, PHF19, EMP3, SLC7A8

Column: Supplementary_Data2.docx-62-RIN1
Caption: 2,825 DEGs and upregulated 1,330 DEGs compared to the NC group (Fig. 2B and **Table SI**)  Supporting Data
Genes (44): DBP, THRA, SRL, SYPL2, CTSH, ANO4, NPR2, C1orf198, CCR10, AGAP2, GINS1, CENPH, CCDC106, PLCD4, IFI16, SOCS1, SYCE1L, DAB2IP, NCKAP5, VILL, DMPK, KCND1, NME1, MTMR11, RPS6KL1, TMEM158, C1QTNF1, CHD3, ZNF608, ZMYND8, XBP1, DAPK2, MOV10L1, COA6, RHOU, RNF182, NKD2, CASP8, HROB, FIGN, TTC9, QTRT1, LMOD1, PLK4

Column: Supplementary_Data2.docx-63-ZNF484
Caption: 2,825 DEGs and upregulated 1,330 DEGs compared to the NC group (Fig. 2B and **Table SI**)  Supporting Data
Genes (41): TNFAIP3, NEFL, LYSMD1, SLC25A23, PSTPIP2, SPINT2, PDGFRB, C1QTNF7, IL15, PWWP2B, CD109, ARHGEF39, RIPOR2, ZNF385D, EHBP1L1, NUDT13, CLDN23, TRMT2B, PRPS1, APOBEC3D, HSPBAP1, SLC29A1, MINDY1, KCNK1, SIX4, RASL11B, CIP2A, CENPK, ADAMTSL5, LDHD, MESP1, NDUFC1, CRIP2, PRRT1, ITGBL1, RFTN1, PXMP4, SYT2, TAGLN, NRP1, PALM2AKAP2

Column: Supplementary_Data2.docx-64-RP6-109B7_3
Caption: 2,825 DEGs and upregulated 1,330 DEGs compared to the NC group (Fig. 2B and **Table SI**)  Supporting Data
Genes (39): HSPB8, LRRC8E, OTUB2, RPS6KA4, PRXL2A, GYG2, TMEM126A, CPAMD8, LRRC45, MARVELD2, SLC12A7, STXBP2, ERFE, PHLDA3, CRACR2A, HDGF, RND2, RAB27A, AP4M1, CEP126, ZNF365, EMILIN2, NPHP1, PPFIA4, IFT81, ERG28, SETBP1, MEGF6, PALM3, ARHGAP25, CATSPERT, DDO, PLEKHF1, ARHGEF6, ZNF821, SYTL2, ITPR3, PROCR, COBL

Column: Supplementary_Data2.docx-65-ARHGEF10L
Caption: 2,825 DEGs and upregulated 1,330 DEGs compared to the NC group (Fig. 2B and **Table SI**)  Supporting Data
Genes (40): BOK, LRIG3, DCN, ADD2, NUDT17, FCMR, CAVIN3, S100B, DHRS1, SERHL2, IL15RA, MEOX2, COL4A4, SMARCAL1, BRIP1, SLC12A8, HDDC3, FRMPD4, SEMA4G, LRRK2, FHL3, TCF7, ERCC8, KCNJ2, NTNG1, IL36R, ADAMTS6, C4orf36, RGL3, UROD, PLXNB1, PTPRCAP, PORCN, DNAAF4, CACNB1, PSG5, HLA-DMA, LXN, LBH, NHSL3

Column: Supplementary_Data2.docx-66-HAGHL
Caption: 2,825 DEGs and upregulated 1,330 DEGs compared to the NC group (Fig. 2B and **Table SI**)  Supporting Data
Genes (43): NEIL3, STEAP1B, HINT3, PLP2, FAM180A, KIT, LMCD1, MELK, DCTPP1, DTX3, VDR, ME3, GALC, PASK, SPARC, TBC1D8B, GNAL, CPM, SOCS2, COLGALT2, ZNF391, B3GNT9, KIFC1, TOMM40L, BTN3A2, WNT5B, PRTFDC1, CHCHD6, RASSF5, HMGCLL1, ARHGAP19, NAPRT, PLIN3, PPM1M, IFI44, SPRYD4, CHADL, MAZ, EFEMP1, ARNT2, IQCJ-SCHIP1, GREM2, CNTLN

Column: Supplementary_Data2.docx-67-MAP3K6
Caption: 2,825 DEGs and upregulated 1,330 DEGs compared to the NC group (Fig. 2B and **Table SI**)  Supporting Data
Genes (44): TPM4, ROBO2, UFSP2, DHX58, C3, HPDL, LRFN5, BCL2L1, MRM1, CEP152, EEF1A2, AMER1, DKK1, SIX5, TEAD2, MEIS3, ARMC9, DTNBP1, NUDT8, SBSN, VPS35L, SLC67A1, OAF, COL4A5, NLRX1, G0S2, GPAT2, PLAC9, APOBEC3G, OBSL1, EFCAB11, MAGOHB, CLCN4, AK5, TRIM14, CUEDC2, SCUBE1, APOL1, ERF, HPS4, RASSF1, SNTA1, MYPN, MAFB

Column: Supplementary_Data2.docx-68-FAM46B
Caption: 2,825 DEGs and upregulated 1,330 DEGs compared to the NC group (Fig. 2B and **Table SI**)  Supporting Data
Genes (38): TNFRSF14, ZNF185, TMEM45A, SDC3, HELB, STAT6, MTSS1, PRR5L, CTPS2, KCNIP3, SCN5A, MARCHF9, PLPP4, VPS52, NME6, AP4S1, SGK1, MAOB, RSPO3, UFC1, LRRK1, BNIP1, ZGRF1, SNAI1, PCED1B, CNRIP1, MYO1C, POU2F2, IFI27, GOLGA6L4, PCDHB13, HEXIM2, DGLUCY, DFFB, TMEM232, TLE5, CLEC2B, SH3BP2

Column: Supplementary_Data2.docx-69-KIF11
Caption: 2,825 DEGs and upregulated 1,330 DEGs compared to the NC group (Fig. 2B and **Table SI**)  Supporting Data
Genes (43): UTP25, MINDY4, SHLD1, DMGDH, CHMP6, TSPAN9, ABHD17C, SPATA20, NIPSNAP3A, PEF1, RNF214, TP53I11, XRCC4, TMEM240, ETHE1, ALDH1L2, LTBP3, TAMALIN, MME, ZNF792, LZTS2, NME4, POLE2, NPL, SLC7A1, CHRDL1, GFRA1, PTP4A3, ARL17B, SPATC1L, PDE5A, DBF4B, ANP32B, CDH11, IPO8, HEPH, ARHGAP11A, CYB5R5, KIF17, AFMID, SLC7A7, VSIR, GFER

Column: Supplementary_Data2.docx-70-MYOF
Caption: 2,825 DEGs and upregulated 1,330 DEGs compared to the NC group (Fig. 2B and **Table SI**)  Supporting Data
Genes (44): GGT1, COL6A1, ZNF785, NIPSNAP3B, ZNF688, PLEKHA6, MYO1F, CTSO, MED22, VAMP4, IKZF4, BHMT2, ATP10A, VRK2, CIMAP1B, PLAAT4, MKS1, CTF1, TMCC2, TAPBPL, TOM1L1, PDE7B, BHLHE41, RBM43, MTHFD1L, COL1A2, ITGA11, CAMK2N1, ACP6, SLC7A14, TRIP6, ZNF16, CASP1, USP53, ALPK3, NREP, CXXC5, APBB1IP, TCF19, ISG20, ARSL, NLGN4Y, VWCE, UCP2

Column: Supplementary_Data2.docx-71-SERP2
Caption: 2,825 DEGs and upregulated 1,330 DEGs compared to the NC group (Fig. 2B and **Table SI**)  Supporting Data
Genes (42): PCDHB5, UBE2E1, MAP4K2, UACA, TPCN2, ADAP1, NPEPL1, IFRD2, GSTM4, GAR1, GCNT2, NETO1, PARP10, MID2, GABPB2, NHLRC3, ZNF576, PCDHGA4, MYADM, TMEM218, CCDC40, PIGC, TMEM237, CCDC24, P4HA3, PAOX, ZNF367, TNFSF13B, TNFRSF19, DAAM2, ITGB8, ZNF579, STON2, RAB34, PER2, MAPK12, CCDC186, GPM6B, NUDT1, S100A2, TACO1, TRIM17
